Gene lists read by software from the paper's tables and supplementary files (Rummagene). Names were converted to human gene symbols, whatever the organism studied; row order is not kept.

Genes (14): NLRP3, CRP, NLRC5, IL10, SOD2, NLRC3, IL18, C3, IL3, IL6, NLRX1, IL4, SOD1, TLR4
Column: fvets-08-640968.nxml--Gene
Caption: used for chicken cytokines, chemokines, inflammasomes, anti-oxidative, and 18S (housekeeping) genes are summarized in **Table 2**  Oligonucleotide real-time qPCR primersTNFαIL-18IL-3IL-4IL-10IL-6C3CRPNLRP3NLRC3NLRC5NLRX1GPx1GPx3SOD1SOD2TLR-3TLR-4TLR-21MyD88CCLL-4CXCL-14CCL-4CCL-2018s

Paper: PMC8141556
